Paper: PMC7347935 (part 1 of 2)
Gene lists read by software from the paper's tables and supplementary files (Rummagene). Names were converted to human gene symbols, whatever the organism studied; row order is not kept.

Column: 42003_2020_1092_MOESM5_ESM.xlsx-D194Y_G135R_R87K_WT_Y49D-Name
Caption: 640, 617, 681, and 596 differentially secreted proteins from cells expressing LKB1WT, LKB1Y49D, LKB1R87K, LKB1G1**3**  Supplementary data 3
Genes (435): FLNA, CFL2, COL7A1, PTMA, GCNT3, UBA1, HSP90AA1, ENO1, S100A11, TPM3, TIMP2, COL18A1, PSAT1, NIT2, PFN1, MRC2, ILF3, PRDX5, PGAM1, NRP2, SYNCRIP, EPHB2, TPI1, CSF1, NPC2, AK2, DSTN, PROCR, CALR, DPYSL3, DSG2, AKR1B1, CCT3, OTUB1, DAG1, MDH2, FKBP1A, PNP, SSBP1, FTL, NUDT5, LGMN, RPS27A, DPY30, CBR1, COTL1, HSPE1, RPL12, SNRPE, LDHA, VIM, HSPG2, G6PD, COX6B1, LASP1, YWHAZ, LAMC2, RPSA, KIF23, RPL22, VAT1, CFH, SRP9, GLRX3, ATIC, ACTR2, FBN2, ACTG1, HDGF, FSCN1, MYH9, LAMB1, SFPQ, AGA, CBX3, CSRP1, EEF1G, PEPD, RBMX, FSTL1, B2M, PCSK9, ACTC1, CTSS, RARS1, ECH1, CXCL3, CFL1, ALDH1A1, HUWE1, ALB, TLN1, IQGAP1, ACLY, NUCLEOLIN, VCP, MAT2A, TGFBI, MIF, SPP1, HNRNPK, TMEM132A, CREG1, LAMC1, C1R, CTSL, AMBP, VASP, GPC1, PARK7, HSPA9, ACTB, LMNA, IGF2, H2AC7, PDGFD, PABPC1, HNRNPC, TIMP1, EEF1B2, HNRNPH1, FN1, PPIA, AKR1C3, OLA1, NAP1L4, HMGB1, HTRA1, DKK1, ROBO1, CLSTN1, HNRNPA2B1, OLFML2A, TXNDC17, GCLM, PRDX3, COL4A2, PSMA5, CTSZ, CTSC, CORO1C, CTSD, RPLP1, PFN2, HSPA8, TMSB4X, TKT, SDF4, FUBP1, PLAU, AMIGO2, PA2G4, FBLN1, SRSF1, GOT1, SRSF3, HSP90AB1, KRT7, HEXB, CD109, PIN4, AREG, C1S, ALDH3A1, PSMA2, CD59, HSPA1A, RBBP4, LDHB, PKM, PCNA, QSOX1, PRDX1, EEF1A1, PSMB5, PDIA3, AKR1B10, ALCAM, ARHGDIA, PSMB1, CTSB, TBCB, RARRES1, EEF2, HNRNPA1, PSME1, EEF1D, PDLIM1, CDH2, ANXA1, B4GALT1, IGFBP4, EFNA5, MET, H4C1, HSPA5, BLVRB, BMP1, UCHL1, SERPINH1, PTPRK, LAMA5, IGFBPL1, SET, TP53I3, GDI2, PPT1, DNASE2, CCN1, EPDR1, ANXA2, IDH1, PRSS23, HNRNPD, C3, GAPDH, YWHAB, SOD2, RPLP2, FAM3C, PCSK1N, AKR1C1, TPM4, HSPB1, SPTBN1, UGDH, TXN, DENR, TUBA1B, PLS3, NQO1, GGH, PSMA1, ALDOA, TUBB, PLOD2, ERH, VCL, LTBP3, S100A16, YWHAG, SH3BGRL3, CXCL1, TAGLN2, SERPINE2, OLFML3, CCT2, PSMB7, YWHAQ, CYCS, HNRNPU, RPS25, APP, LTA4H, S100A4, PLBD2, FABP5, GALNT2, CCT7, SERBP1, CCT5, VCAN, EZR, HNRNPAB, HNRNPF, IGFBP2, FKBP4, CD44, TARS1, PPIB, PDIA4, APLP2, TRIM28, PSMB6, EIF5A, ITGA3, SGTA, FASN, PGD, KRT8, ACTN4, TFPI, MMP2, AXL, COL6A1, CXCL5, GRN, PAFAH1B2, CFB, AHCY, WDR1, NEO1, APOH, HNRNPUL2, SPOCK1, PTMS, YWHAE, ACP1, PCBP1, RACK1, GSTP1, MMP7, ANP32A, HMGA1, SPTAN1, NACA, HNRNPR, PEBP1, CNBP, PSME2, EFEMP1, PLEC, TCEA1, STC1, KPNB1, LDLR, P4HB, CDC37, PGK1, SNRPN, TXNRD1, HINT1, H3-4, HSPD1, MSN, ATP6AP1, ANG, FLNB, GSTO1, ITGB1, G3BP1, COL5A1, EIF4A1, NME1, RAP1B, IGFBP7, CD9, ACTR3, GPI, MDH1, APEX1, CXCL8, NPM1, H2BC5, PSMA6, COL4A1, LOXL2, CLU, GLOD4, BTD, HSPA4, CLTC, DPYSL2, MT2A, GSR, S100A6, KYNU, SPINT2, RPL10A, CRIM1, MATR3, STIP1, NRCAM, EIF6, TGFB1, PSAP, GSN, CST3, COL5A2, THBS1, SDCBP, PHPT1, PDCD6IP, CCL2, PDCD5, NSFL1C, PVR, CALM1, COCH, KRT18, ACTN1, TGFB2, PRNP, RPS12, RNH1, HNRNPL, AGRN, BTF3, LGALS1, LGALS3BP, NUCB1, SERPINE1, PSMA7, CTSA, TPP1, PRDX6, CUTA, CLIC1, LRRC59, MYL6, MYL12A, GOLM1, IGFBP6, NRG1, NME2, PAFAH1B3, RPS10, TBCA, CSE1L, DKK3, TALDO1, LTBP2, IGFBP1, CAP1, IGFBP3, VASN, RNASE4, NEU1, SNRPF, CXCL2, RBM8A, SRGN, GNS, PAPPA, PTGR1, BASP1, HAVCR1, AKR1A1, SPARC, B4GALT4, CANT1, SOD1, PTPRF, FSTL3, CDH6

Column: 42003_2020_1092_MOESM5_ESM.xlsx-G135R_R87K_WT_Y49D-Name
Caption: 640, 617, 681, and 596 differentially secreted proteins from cells expressing LKB1WT, LKB1Y49D, LKB1R87K, LKB1G1**3**  Supplementary data 3
Genes (26): CAPZA2, USP14, CHMP4B, HPGD, APEH, NEDD8, ST13, CAPRIN1, CAPZB, KHSRP, TJP1, RAN, NAP1L1, GREM1, UBE2V2, TAF15, DDX17, CCDC80, ARCN1, RPL5, CTNNA1, KRT19, PCBD1, CAPZA1, RAC1, HSPA6

Column: 42003_2020_1092_MOESM5_ESM.xlsx-D194Y_R87K_WT_Y49D-Name
Caption: 640, 617, 681, and 596 differentially secreted proteins from cells expressing LKB1WT, LKB1Y49D, LKB1R87K, LKB1G1**3**  Supplementary data 3
Genes (37): CTSF, SDC4, CNP, CHID1, ASAH1, PROS1, JAG1, TXNDC5, PCOLCE2, BST1, ATRN, MBTPS1, HEXA, RNASET2, EFNA1, PRKCSH, PLOD1, LMAN2, PAM, GALNT10, MLF2, APLP1, PTPRS, ATP5F1B, NECTIN2, TFRC, BCAM, HAPLN3, PDIA6, QPCT, GOT2, CPE, ECHS1, NRP1, GAA, ADAM17, HSPA13

Column: 42003_2020_1092_MOESM5_ESM.xlsx-D194Y_G135R_WT_Y49D-Name
Caption: 640, 617, 681, and 596 differentially secreted proteins from cells expressing LKB1WT, LKB1Y49D, LKB1R87K, LKB1G1**3**  Supplementary data 3
Genes (8): WARS1, HPRT1, PTGES3, AKR1C2, FSTL4, ANP32B, AHSG, CACYBP

Column: 42003_2020_1092_MOESM5_ESM.xlsx-D194Y_G135R_R87K_WT-Name
Caption: 640, 617, 681, and 596 differentially secreted proteins from cells expressing LKB1WT, LKB1Y49D, LKB1R87K, LKB1G1**3**  Supplementary data 3
Genes (10): EIF3D, CCT8, PPP5C, SIRPA, EIF1AX, PAICS, CCT6A, ETF1, ENO3, TCP1

Column: 42003_2020_1092_MOESM5_ESM.xlsx-D194Y_G135R_R87K_Y49D-Name
Caption: 640, 617, 681, and 596 differentially secreted proteins from cells expressing LKB1WT, LKB1Y49D, LKB1R87K, LKB1G1**3**  Supplementary data 3
Genes (23): ACAT2, RPS5, SUB1, H1-2, PPA1, PDXK, ALYREF, PPIF, HMGN2, CNTN1, JPT1, HSPH1, ESD, CBX5, SSB, RPL30, DUT, DDB1, HMGB3, TUBB4B, PLIN3, SAE1, FKBP3

Column: 42003_2020_1092_MOESM5_ESM.xlsx-R87K_WT_Y49D-Name
Caption: 640, 617, 681, and 596 differentially secreted proteins from cells expressing LKB1WT, LKB1Y49D, LKB1R87K, LKB1G1**3**  Supplementary data 3
Genes (13): RPLP0, CHST11, PTX3, LTBP4, EDN1, ANGPTL4, MFGE8, RAB11B, ADAM10, HSP90B1, GALNS, FRAS1, CHST3

Column: 42003_2020_1092_MOESM5_ESM.xlsx-D194Y_WT_Y49D-Name
Caption: 640, 617, 681, and 596 differentially secreted proteins from cells expressing LKB1WT, LKB1Y49D, LKB1R87K, LKB1G1**3**  Supplementary data 3
Genes (8): STC2, CP, FCGBP, GLA, ADGRG6, GM2A, MINPP1, LCN2

Column: 42003_2020_1092_MOESM5_ESM.xlsx-G135R_R87K_Y49D-Name
Caption: 640, 617, 681, and 596 differentially secreted proteins from cells expressing LKB1WT, LKB1Y49D, LKB1R87K, LKB1G1**3**  Supplementary data 3
Genes (11): ARPC1B, RUVBL1, STMN1, KTN1, PPP2R1A, CCT4, NONO, RPS21, H2BC12, PFDN2, DDT

Column: 42003_2020_1092_MOESM5_ESM.xlsx-D194Y_R87K_Y49D-Name
Caption: 640, 617, 681, and 596 differentially secreted proteins from cells expressing LKB1WT, LKB1Y49D, LKB1R87K, LKB1G1**3**  Supplementary data 3
Genes (6): LTBP1, LMNB1, SRPX, CTNNB1, DHX9, DLD

Column: 42003_2020_1092_MOESM5_ESM.xlsx-D194Y_G135R_Y49D-Name
Caption: 640, 617, 681, and 596 differentially secreted proteins from cells expressing LKB1WT, LKB1Y49D, LKB1R87K, LKB1G1**3**  Supplementary data 3
Genes (12): SMOC1, C19orf33, EIF4B, NAMPT, DTD1, PFAS, SFN, TPD52, SLC3A2, NPEPPS, UBA2, CFD

Column: 42003_2020_1092_MOESM5_ESM.xlsx-D194Y_G135R_R87K-Name
Caption: 640, 617, 681, and 596 differentially secreted proteins from cells expressing LKB1WT, LKB1Y49D, LKB1R87K, LKB1G1**3**  Supplementary data 3
Genes (7): AK1, MAP1B, CPPED1, EIF3I, PCMT1, SND1, HNRNPDL

Column: 42003_2020_1092_MOESM5_ESM.xlsx-R87K_WT-Name
Caption: 640, 617, 681, and 596 differentially secreted proteins from cells expressing LKB1WT, LKB1Y49D, LKB1R87K, LKB1G1**3**  Supplementary data 3
Genes (12): FLRT2, PXDN, AIFM1, MMP1, ICAM1, COL1A1, DHX15, CCN2, NUTF2, VPS28, NID1, MDK

Column: 42003_2020_1092_MOESM5_ESM.xlsx-G135R_WT-Name
Caption: 640, 617, 681, and 596 differentially secreted proteins from cells expressing LKB1WT, LKB1Y49D, LKB1R87K, LKB1G1**3**  Supplementary data 3
Genes (6): RCC2, H1-4, RPS20, H2BC21, RPS18, CHMP2B

Column: 42003_2020_1092_MOESM5_ESM.xlsx-D194Y_WT-Name
Caption: 640, 617, 681, and 596 differentially secreted proteins from cells expressing LKB1WT, LKB1Y49D, LKB1R87K, LKB1G1**3**  Supplementary data 3
Genes (5): SFRP1, ADAM15, SERPINA3, C5, INS

Column: 42003_2020_1092_MOESM5_ESM.xlsx-G135R_Y49D-Name
Caption: 640, 617, 681, and 596 differentially secreted proteins from cells expressing LKB1WT, LKB1Y49D, LKB1R87K, LKB1G1**3**  Supplementary data 3
Genes (11): HMGB2, RAB10, CSTB, GLO1, KHDRBS1, TPD52L2, XRCC6, MAP4, VBP1, LACTB2, DDAH2

Column: 42003_2020_1092_MOESM5_ESM.xlsx-D194Y_Y49D-Name
Caption: 640, 617, 681, and 596 differentially secreted proteins from cells expressing LKB1WT, LKB1Y49D, LKB1R87K, LKB1G1**3**  Supplementary data 3
Genes (9): FBN1, EPHA7, DPP3, C1QTNF1, VTN, MUC5B, NMB, GLB1, SIAE

Column: 42003_2020_1092_MOESM5_ESM.xlsx-G135R_R87K-Name
Caption: 640, 617, 681, and 596 differentially secreted proteins from cells expressing LKB1WT, LKB1Y49D, LKB1R87K, LKB1G1**3**  Supplementary data 3
Genes (14): ZYX, RRBP1, LMCD1, CYRIB, CNN2, RPS3, GNG12, CMPK1, PCBP2, CAVIN1, EIF5, CAPG, RPL23A, TUBB3

Column: 42003_2020_1092_MOESM5_ESM.xlsx-D194Y_G135R-Name
Caption: 640, 617, 681, and 596 differentially secreted proteins from cells expressing LKB1WT, LKB1Y49D, LKB1R87K, LKB1G1**3**  Supplementary data 3
Genes (13): PSME3, EIF4H, KIF5B, HSPA2, HNRNPA3, USP5, BOLA2, RO60, SRSF6, PSMC3, PPM1G, TXNL1, PSMC5

Column: 42003_2020_1092_MOESM5_ESM.xlsx-WT-Name
Caption: 640, 617, 681, and 596 differentially secreted proteins from cells expressing LKB1WT, LKB1Y49D, LKB1R87K, LKB1G1**3**  Supplementary data 3
Genes (7): GALNT7, LFNG, CCL5, GALNT16, LAMB2, COL12A1, B4GALT5

Column: 42003_2020_1092_MOESM5_ESM.xlsx-Y49D-Name
Caption: 640, 617, 681, and 596 differentially secreted proteins from cells expressing LKB1WT, LKB1Y49D, LKB1R87K, LKB1G1**3**  Supplementary data 3
Genes (14): KRT34, KRT14, H1-3, MEGF8, KRT33B, TSKU, KRT31, FZD2, KRT86, KRT5, SIRPB1, KRT81, SPOCK3, KRT85

Column: 42003_2020_1092_MOESM5_ESM.xlsx-G135R-Name
Caption: 640, 617, 681, and 596 differentially secreted proteins from cells expressing LKB1WT, LKB1Y49D, LKB1R87K, LKB1G1**3**  Supplementary data 3
Genes (81): SKP1, PABPN1, DDX3X, SF1, MCTS1, RPS27L, LRRC47, ARPC4, TARDBP, EPB41L2, AARS1, RPS3A, NAA50, HNRNPH3, KRT9, BAX, COPS3, RPS8, DNAJB1, CCDC124, SRSF2, SPAG9, YWHAH, MTHFD1, DAZAP1, CALD1, RPS7, NUCKS1, DBNL, ELOC, PFDN1, CRIP1, NASP, TPM1, PEA15, RPS2, PSMC6, VPS35, ARPC3, SARNP, RPS4X, MVP, TPT1, CLIC4, ARPC5, RUVBL2, RANBP1, ACOT7, PSMD10, DYNLRB1, RPS28, CLTA, DEK, RPS17, GSPT1, RPE, TMSB10, GART, SUMO1, CTTN, CNDP2, PFKP, GMPS, RPS16, SCRN1, RPS11, MTPN, SMS, YBX1, TMOD3, PFDN6, RBM3, HMGCS1, NHERF1, CORO1B, UBE2M, HEBP1, AHNAK, RPS6, HNRNPM, RPS19

Column: 42003_2020_1092_MOESM5_ESM.xlsx-D194Y-Name
Caption: 640, 617, 681, and 596 differentially secreted proteins from cells expressing LKB1WT, LKB1Y49D, LKB1R87K, LKB1G1**3**  Supplementary data 3
Genes (7): RBP4, THSD4, MUC5AC, NPTX1, TGM2, NID2, GCSH

Column: 42003_2020_Article_1092.nxml--Gene
Caption: Fast Real-Time PCR System (Applied Biosystems Inc.). The primers used are shown in Table **1**  List of primers used for qPCRSTK11REVPLAURRUSC2AP1S3GLIPR1TGFB1I1SEMA7AIL8CXCL1TDO2RARRES3SOD2CDH1CDCP1DUSP1CYP1B1
Genes (16): CXCL1, TGFB1I1, SOD2, CDH1, SEMA7A, RUSC2, STK11, DUSP1, GLIPR1, CXCL8, PLAUR, CYP1B1, AP1S3, TDO2, CDCP1, PLAAT4

Column: 42003_2020_1092_MOESM4_ESM.xlsx-MSMS_WT-Protein_Name
Caption: LKB1G135R, or LKB1D194Y expressing cells, respectively (Supplementary Fig. 4a and Supplementary Data 1 and **2**)  Supplementary data 2
Genes (582): PSMB6, ST13, ATP5F1B, C1R, TAGLN2, DSG2, SLC39A10, ADAM17, CCT5, CD59, NARS1, BTF3, LGALS3BP, GOT2, USP14, FLNB, CD44, CTSV, TPI1, PTMS, CXCL2, AMBP, MET, TARS1, H1-4, ADAM10, COX6B1, HAPLN3, FSTL4, MSN, FSTL3, COL7A1, G3BP1, CP, FLRT2, DDX17, LMNA, KRT19, BMP1, NUDT5, EPHB2, PCSK1N, HEXB, CALM1, SPTAN1, GNS, MMP1, IGFBP1, NEDD8, BASP1, APLP2, ACTR2, ECH1, AGRN, UGDH, SPP1, CANT1, C1S, GALNT10, ARCN1, NIT2, RPS12, PRNP, HSPB1, HAVCR1, DPYSL3, CDH6, B2M, RPL10A, SERPINH1, ALDH3A1, SERPINE2, PDCD6IP, PROCR, MYL12A, DDX46, PDIA4, PGK1, CACYBP, RPS10, LASP1, CPE, TNFRSF12A, CCL2, HNRNPK, MAT2A, YWHAZ, ALDOC, TXNRD1, HSPA9, TGFBI, PAFAH1B3, ITGA3, UBA1, KRT7, PFN2, PNP, EFNA5, H4C1, PSME1, ACTB, CNBP, HMGA2, MYH9, CYCS, PTPRS, FABP5, TCP1, DAG1, HDGF, UBE2V2, TXNDC5, SERBP1, PRDX1, NUCB1, SERPINE1, OLFML2A, NPC2, PPIB, NEO1, PAPPA, CAPZA2, TBCA, ROBO1, PVR, RPL22, PTGES3, LDLR, CAP1, CUTA, IGFBP3, FN1, PAICS, PEPD, LTBP4, APEH, C5, KYNU, GAA, AGA, SIRPA, CCT8, APOH, PRDX3, SPARC, SNRPE, DKK1, PSAP, LAMA5, CBR1, ASAH1, CTSD, CLIC1, PSMB7, ACTG1, GSTO1, PXDN, ADAM15, TPM4, RARS1, GPI, EEF1B2, TALDO1, IGFBP7, H2BC5, TGFB2, RBMX, JAG1, TMSB4X, YWHAQ, CAPRIN1, STIP1, HSP90AA1, PGAM1, CHST11, CFL1, CXCL1, LAMC1, CXCL8, ECM1, NUTF2, LAMB1, APEX1, MYL6, GALNT16, LDHA, DNAJB6, CALR, OLA1, FLNA, AHNAK2, PDIA6, SRSF3, SDCBP, SNRPF, NRP2, DSTN, RNASET2, RPLP1, PPIA, WDR1, NUDC, AHSG, COL12A1, PTPRK, FASN, GALNT2, ACTR3, HSPA13, STC1, MFGE8, PLBD2, AMIGO2, ATP6AP1, FBN2, BTD, GDI2, PCNA, PCSK9, PSME2, CFL2, TKT, NPM1, GSR, GRN, PPP5C, PRKCSH, G6PD, APP, HSPA4, RAC1, HTRA1, NID1, NME2, CTSZ, S100A16, TIMP1, FAM3C, PCOLCE2, TJP1, CCT3, HSPA6, RPS25, RNH1, CFH, EIF4A1, PSAT1, CAPZB, RPS18, EEF1D, LGALS1, H3-4, HSP90AB1, FTL, AK2, HNRNPAB, EZR, PDCD5, PLAU, EIF2S1, PHPT1, IGF2, IGFBPL1, ITGA2, NME1, PSMA6, PRDX6, P4HB, WARS1, PLOD2, FSCN1, SRSF1, H2AC7, EFEMP1, NQO1, EIF6, PGD, LAMB2, CFB, HNRNPL, MT2A, ADGRG6, CTSB, VASN, HSPE1, CCT7, CHMP2B, ALCAM, B4GALT1, SERPINA3, COTL1, PSMA7, PRSS23, HNRNPA1, EFNA1, MMP7, LFNG, NACA, EPDR1, VCP, HNRNPH1, EIF3D, COL4A1, SRGN, VIM, HINT1, VASP, COL4A2, THBS1, GM2A, CREG1, RAN, GSS, CTSF, AKR1A1, CSE1L, H2BC21, LDHB, HNRNPF, TFPI, CAPZA1, ETF1, TXN, COL5A2, PDGFD, ICAM1, CHID1, TMEM132A, RCC2, ANP32B, CHMP4B, TFRC, LAMC2, LTBP2, HUWE1, COL5A1, ACTN1, LTBP3, PTPRF, ITGB1, EDN1, DPY30, FKBP1A, UCHL1, PLEC, PFN1, GAPDH, MBTPS1, CBX3, HEXA, SFRP1, LCN2, MLF2, VCL, DNASE2, CRIM1, PSMA2, PLOD1, ANG, PCBD1, PROS1, TRIM28, ALB, RPL12, PRDX5, DPYSL2, LTA4H, RPL5, RNASE4, NRCAM, B4GALT4, BLVRB, CST3, PPT1, CCN2, CXCL5, DKK3, CSRP1, AKR1C2, ALDOA, OLFML3, LGMN, CCT2, AKR1B10, KRT8, ECHS1, S100A11, ACLY, TCEA1, HMGA1, SPTBN1, NAP1L1, HNRNPC, ENO3, CD9, CLTC, TPM3, COCH, SOD1, ACTC1, EIF1AX, YWHAG, AHCY, HSP90B1, TBCB, IGFBP6, ACP1, YWHAE, HNRNPUL2, ENO1, GALNT7, TLN1, CSF1, SET, CDH2, PSMA5, B4GALT5, HNRNPR, HSPA8, SOD2, CDC37, TUBA1B, BST1, DHX15, SDF4, CCN1, FBLN1, MATR3, AKR1C3, QSOX1, PSMA1, SFPQ, TIMP2, GLOD4, PKM, RAB11B, SPINT2, PARK7, TUBB, FKBP4, OTUB1, RPS27A, PAM, RBM8A, TXNDC17, HNRNPA2B1, APLP1, TP53I3, EEF2, ALDH1A1, NUCLEOLIN, VAT1, CCDC80, EIF5A, GPC1, NAP1L4, RPLP0, IGFBP4, SPOCK1, CLU, RPS20, PDLIM1, GCNT3, TGFB1, CTSC, MINPP1, GLA, CLSTN1, LOXL2, NEU1, ANXA2, MDH2, NRP1, GSN, KPNB1, MDK, COL1A1, PSMB1, PA2G4, CHST3, COL18A1, ACTN4, MMP2, ANGPTL4, SYNCRIP, PLS3, AXL, FCGBP, NRG1, GOT1, ATRN, HMGB1, CXCL3, SNRPN, SDC4, DENR, LMAN2, CCL5, HSPG2, IGFBP2, AREG, GSTP1, GGH, FUBP1, S100A6, RBBP4, PEBP1, PTMA, CTNNA1, IQGAP1, BCAM, CD109, ARHGDIA, KHSRP, PCBP1, HPRT1, EEF1G, GALNS, HSPA1A, RPSA, HPGD, QPCT, TAF15, PDIA3, PIN4, KIF23, KRT18, ANP32A, AKR1B1, MIF, SRP9, RAP1B, PAFAH1B2, HNRNPD, S100A4, NECTIN2, CTSL, HSPA5, ILF3, VCAN, CCT6A, ANXA1, NSFL1C, RARRES1, PSMB5, FSTL1, CTSS, SGTA, EGFR, RACK1, ERH, IDH1, PABPC1, PTX3, C3, GLRX3, HSPD1, GREM1, VPS28, HNRNPU, STC2, SSBP1, CORO1C, GCLM, AKR1C1, AIFM1, COL6A1, PTGR1, FRAS1, MRC2, INS, SH3BGRL3, CNP, GOLM1, EEF1A1, TPP1, RPLP2, MDH1, LRRC59, CTSA, YWHAB, ATIC

Column: 42003_2020_1092_MOESM4_ESM.xlsx-MSMS-Y49D-Protein_Name
Caption: LKB1G135R, or LKB1D194Y expressing cells, respectively (Supplementary Fig. 4a and Supplementary Data 1 and **2**)  Supplementary data 2
Genes (621): SET, PRDX1, PAFAH1B3, NEO1, THBS1, VTN, TGFB1, TXNRD1, COL5A2, OLFML3, BCAM, RPL30, FSTL4, VIM, CUTA, TMSB4X, ANP32A, HSPA4, VCP, FBN2, BTD, EEF1D, GSTO1, PDXK, ACTR2, VCL, USP14, GLO1, STMN1, AHSG, PHPT1, ATP6AP1, PSMB7, NRG1, CLSTN1, OLFML2A, CXCL2, HNRNPK, AMBP, NUCLEOLIN, MSN, PKM, FBN1, S100A6, ADAM17, PTGES3, KRT85, GLRX3, COL5A1, PRSS23, TXN, SLC39A10, MINPP1, PRDX3, PAM, FZD2, PA2G4, GLB1, PAFAH1B2, S100A4, ASAH1, HMGB2, IGFBP3, RBMX, ACTG1, HMGB3, DKK3, HMGB1, G3BP1, SIRPB1, TLN1, CNP, PSMA1, PLBD2, SGTA, APEH, PLAU, AHCY, HSP90B1, CLTC, EIF4A1, RPL12, CANT1, MYH9, GSR, UBA2, RPLP1, RUVBL1, AKR1A1, DHX9, ILF3, DDAH2, HSPH1, YWHAB, NSFL1C, PDIA3, LAMC1, RPS10, IGF2, B4GALT1, PSMB6, COTL1, RPLP2, ECH1, FBLN1, PPIF, NEU1, QPCT, RPSA, RAN, CFH, FCGBP, TALDO1, RPL10A, C3, SDC4, FASN, RARS1, CNTN1, TPM3, MAP4, FKBP4, AK2, RAB11B, HTRA1, PDCD5, LGALS1, HNRNPC, HSP90AB1, AKR1C2, PCBD1, SERPINE1, ARPC1B, KRT34, YWHAZ, NAP1L1, TXNDC5, PLEC, APOH, HSPA5, EZR, CALM1, SFPQ, EEF2, NQO1, TPD52, TUBB4B, DAG1, GSN, PTMS, YWHAQ, CXCL3, IGFBP2, TBCB, TRIM28, JAG1, SPOCK3, SLC3A2, SDF4, UBE2V2, PTMA, COL4A1, GALNT2, WDR1, PARK7, EEF1G, CPE, DKK1, KRT33B, KRT31, GOLM1, ACAT2, CAPZA1, CTSB, RAP1B, TIMP2, HMGN2, DDB1, GAPDH, CFL2, OTUB1, NUDT5, LDLR, RNASE4, LTBP1, HSPE1, ATP5F1B, CTSZ, PTGR1, CAPRIN1, RAB10, GM2A, FUBP1, TAGLN2, GOT2, LAMB1, CHST3, PRPF19, PSMA5, KTN1, NME2, PGK1, TSKU, PSAT1, B4GALT4, VASN, TAF15, H2BC5, IGFBPL1, CCT5, SRSF1, HNRNPUL2, STC1, SDCBP, JPT1, CCN1, PSMA7, ALDOA, HNRNPA2B1, PLIN3, KIF23, FLNA, WARS1, HNRNPA1, PFAS, PPT1, SH3BGRL3, APP, PAPPA, CTNNB1, LTBP4, ALDH1A1, TP53I3, KHDRBS1, RACK1, NUDC, RPL22, TGFB2, UGDH, EPDR1, VCAN, C1QTNF1, ACTN1, CD59, BST1, HSPA1A, H1-3, SERPINE2, PSMB5, DPP3, ANGPTL4, KRT18, RPL5, RPS12, MET, GDI2, FKBP3, H4C1, LCN2, TUBA1B, SOD2, TCEA1, MIF, KRT14, TIMP1, HAPLN3, COX6B1, RARRES1, AKR1C3, GAA, EFNA5, ERH, HNRNPD, PSME1, IGFBP1, RPS21, DDT, ADAM10, SOD1, FTL, NMB, PEPD, HNRNPR, CSE1L, AGRN, EIF5A, G6PD, EDN1, ITGB1, SRGN, MEGF8, QSOX1, EIF6, CXCL5, PCSK9, GALNS, SRPX, CCL2, HPGD, BLVRB, PPA1, SPTBN1, AKR1B1, PRKCSH, NONO, DSG2, HSPA6, HSPA9, COCH, GLA, ALCAM, NME1, FSCN1, CFD, BTF3, CXCL1, CNBP, MLF2, STIP1, PNP, CBX5, AMIGO2, RNH1, SPINT2, H2AC7, STC2, TKT, LMNA, ATRN, LTA4H, H1-2, ATIC, ARCN1, PVR, PLOD1, NARS1, SPARC, LMAN2, CTNNA1, KRT19, CTSA, KYNU, PCSK1N, PGAM1, FKBP1A, HNRNPF, SIAE, APEX1, HSPG2, CSTB, CCT2, NUCB1, PLOD2, TXNDC17, SPTAN1, GSTP1, LRRC59, ECHS1, MDH1, KRT81, RPLP0, TPP1, VAT1, KPNB1, COL6A1, S100A16, DSTN, BMP1, NAMPT, PDLIM1, AGA, GCLM, AXL, MYL6, YWHAG, PDGFD, KRT8, CLU, ACTB, MMP2, MT2A, GCNT3, CACYBP, SAE1, PRDX6, COL7A1, NEDD8, CREG1, ANXA1, SPOCK1, CYCS, CD9, HMGA1, TBCA, MRC2, HDGF, PFN1, ANG, HAVCR1, SNRPF, LASP1, CST3, IGFBP7, CD44, OLA1, CRIM1, APLP2, ANXA2, NPC2, EEF1B2, TARS1, PFDN2, RBBP4, CTSD, HNRNPU, TMEM132A, C1R, PCOLCE2, CTSS, CD109, GPC1, CHST14, SRP9, MUC5B, ALB, YWHAE, CAPZA2, LGALS3BP, CHST11, COL18A1, AKR1C1, SERBP1, PRNP, DUT, NACA, CHMP4B, NRCAM, CSRP1, FLNB, MFGE8, GOT1, ST13, SNRPN, TPM4, GGH, H2BC12, LDHB, PTPRS, CXCL8, MMP7, DPY30, HUWE1, GLOD4, HNRNPH1, NPEPPS, PPIA, HNRNPAB, FRAS1, LMNB1, CORO1C, UCHL1, CTSV, ROBO1, PABPC1, GPI, PSMA6, PDIA6, HINT1, DPYSL2, EFEMP1, DNASE2, GALNT10, CCT3, SPP1, P4HB, LTBP3, RAC1, KRT86, AREG, LAMC2, PEBP1, COL4A2, HEXB, ACTN4, ACP1, TWSG1, CFL1, LOXL2, PSAP, NIT2, CCT7, PTPRK, EEF1A1, CFB, FSTL3, PSMA2, CBR1, SRSF3, HSPA8, EFNA1, PSMB1, HNRNPL, PTX3, CLIC1, AKR1B10, PIN4, PPP2R1A, CALR, HSPD1, PROCR, TPD52L2, CTSL, SFN, HSPB1, PGD, TFRC, KHSRP, NPM1, NRP2, H3-4, NECTIN2, CAP1, FN1, HSP90AA1, IGFBP4, C19orf33, CDH2, ENO1, XRCC6, HEXA, DTD1, MDH2, C1S, EPHB2, PDIA4, ACTC1, IQGAP1, NRP1, FABP5, GRN, ESD, PFN2, PRDX5, TFPI, LAMA5, SNRPE, SSBP1, ACLY, SUB1, CDC37, GNS, SSB, KRT7, VBP1, DENR, SERPINH1, IDH1, LACTB2, DLD, PTPRF, BASP1, FSTL1, PCNA, SMOC1, DPYSL3, KRT5, EPHA7, MBTPS1, TUBB, CTSC, TPI1, APLP1, PPIB, LTBP2, PDCD6IP, CHID1, TJP1, CCT4, RBM8A, ALYREF, HPRT1, ANP32B, EIF4B, B2M, CDH6, TGFBI, CSF1, ITGA3, LDHA, PCBP1, GREM1, DDX17, PSME2, VASP, NAP1L4, RPS25, ALDH3A1, RPS5, S100A11, UBA1, PLS3, PROS1, CBX3, MYL12A, RNASET2, HSPA13, CCDC80, IGFBP6, ACTR3, MAT2A, LGMN, ADGRG6, LMNB2, CTSF, CP, SYNCRIP, ARHGDIA, FAM3C, CAPZB, MATR3, RPS27A
